Paper: PMC8933829 (part 2 of 2)
Source: Rummagene, which extracts columns of genes from supplementary tables. Genes are given as human symbols even where the study used another organism, and not in the table's order.

Column: mmc3.xlsx-Table_S3-Unnamed_2
Genes (576): FAT3 GPC2 GFOD1 FLG POSTN MECOM ALMS1 ACTL7A PCBP1 TSC2 NUP58 MYC OTOGL TNFRSF8 NCKAP5 KMT2C MKRN3 ASXL1 MAP2K4 ADCY2 ACBD7 KCNQ2 COL1A2 RAB11FIP3 MUC19 CDK2 SLC12A5 GLUL SETD2 COL6A5 MYH7 MUC17 TSPAN11 LGI4 SEMA3E PAQR7 PTPRT ADGRB1 ADAM7 SPRY4 AKAP8L DLGAP1 GPR161 CSDE1 SLITRK6 ZEB2 PTPRB PTPRQ SMC1A PPM1E ZFP36L2 CDH24 FANCI UPF1 SLC40A1 TCERG1 ZNFX1 ABL1 XDH NOTCH2 KCNU1 BCLAF1 KCNC4 METTL18 ERVW-1 LAMA2 GNAS PTPN11 CCNO IL4 PLIN3 OR13G1 ABI3BP HTR1A PHLDB1 PRKAG3 TDRD9 KARS1 PMS1 ARHGAP25 BBX TGFB2 SPTBN4 SAXO1 OR8K5 SRRM4 APOB RELN ELN CSPG4 NOC2L OR5H15 RNF43 MRE11 KDR EPHA3 PPP2R2C NTRK2 KMT2B WDFY4 STPG1 EP300 PRKD1 CTCF RBM26 FLT3 PAK5 PRKDC TUBB8 ZNF683 CHGB GAPDHS IRF2 PLCE1 ZFHX4 GARIN1A FAT1 TRIOBP EPHB1 CHD5 SPEN SERPINB1 SEC31B CCDC69 DNAH9 F2R TPSD1 VWA5A CAMTA1 FRY IRF4 PCDH12 MGAM GABRB2 SLFN11 FGD3 PCDHA9 KMT2D CC2D1B EPHA5 ADAMTS2 FAM194C CD22 KIF20A LRP5 DDX21 SMARCA4 DLGAP3 H3C3 IMMP2L PIK3R1 LAMB4 GNAT3 CIAO1 NF1 KDM6B TERT PIK3C2G SIGLEC6 WDR18 GSTCD TET2 AKT1 PHOX2A DCST2 ZNF114 BMPR1A IL17RD HECTD4 CLEC12B WRN MYO18B CARD11 PHOX2B KIRREL1 DYNLT2B U2SURP DLST POLE ABCC11 ITSN1 SHC4 MID2 QRICH2 RRP9 TIAM1 LATS2 KDM5C SMAD2 MARK2 ANHX CUL1 ARHGAP28 PTPRD IL7R AP1M1 ORAI2 SNTG1 ITGB2 ROBO3 RPTOR TRIP10 PCDHB1 NAV3 GLI2 KLF5 OR9Q2 RBM15 ARID1B KIAA1549L REN MSH2 STAG2 PCDH11X TSHR OAS3 ECT2L GPRIN1 MYH9 TP53 FAM81A MTMR6 SMAD4 TMEM120B GFRA3 NHS RNLS IDH1 MUC1 KRT82 NRXN2 OBSCN SH2B3 IKZF1 STK11 C12orf42 TBX3 CLOCK MRPL45 JPH3 IPO4 C10orf90 SLC26A3 SEPTIN1 MTOR DOT1L GSS FGF10 NTRK3 FNIP2 TXNIP ERCC2 NUP98 FANCG GPC3 EXT1 ADAMTSL1 NOL7 DMD COL6A1 MCHR1 MIGA2 ERBB3 NEB BPTF USP32 TIMP2 POLD1 SPATA31D3 MED26 IRS2 COL6A3 RPL22 OBSL1 H2AC16 AKAP11 SUPT20HL1 VCAN ACVRL1 FANCM CPB2 ZNF268 GPR141 FANCB FGF14 FRMPD3 MITF ALDH5A1 KRAS COL6A2 GOLM2 POM121L12 MAP2K2 PAPPA IGF1R CACNA1D IRS4 BRCA2 MUC2 PRRC2C C5AR2 DNAI2 ZNF233 ZACN TYR BRWD3 CROT TTN MINDY1 PIGC KIF17 FGFR1 DIP2C ERVV-1 SLITRK5 SMAD3 XPO7 NOTCH3 IKBKB MGA ROBO2 GPR37 PCSK5 KIT ACVR1B HTT SETBP1 EPHB6 CEBPA OR2B11 CFAP58 ZNF676 TMPRSS7 ERBB2 DOCK5 URGCP FLT1 TTBK1 DIP2A RUNX1T1 ATP2B1 TNFRSF13B ALDH3A2 FN1 FGF3 GALNT15 COL28A1 CILP GJA1 ETV1 ZNF786 FFAR3 PPM1M TRPM3 COL5A1 CFAP74 AXL TTC28 MYPN H1-4 DEFB1 GRM1 TSC1 DICER1 RAI2 PDZRN3 FAM135B MAPK8IP1 NIBAN1 ZFYVE28 TAAR1 RARB ARID1A MAP3K1 RP1L1 DOK5 MUC16 ZNF512B RFX3 LRP2 CRLF2 SPDEF TCP11 CNTNAP4 MROH5 PSMB1 FCGR2B ZNF408 RTL4 RIMS4 ATCAY IGFALS TMEM52B ATP2B3 MLH1 CNST TCF7L2 BCR HGF HRNR MYBPHL PRKAA1 AHSP MPO EHMT1 TRPC4 TTC21A SLC2A10 CTNNB1 MED12 WDR90 CHD4 KAT6A KBTBD4 TNS1 TSPYL1 ROS1 SOX9 CCDC136 NCKAP5L PIK3CA DNMT1 ITIH4 RECK B2M PRND OR52N2 U2AF1 AMER1 CFTR CDH4 DCAF4L2 TCHP PRKCA SPTAN1 ESRRG KRT5 ADAMTS16 FBXW7 SHANK2 OR4S2 SLC9A7 AKAP9 RBM10 PTEN C1QTNF1 NR3C1 BCOR NAV2 ATRX KLK12 ROR2 SCYL3 ACACA KEAP1 TMPRSS5 NCOR2 EMSY DCST1 RAI1 PARP10 SYNE1 FUBP1 CLSTN2 YTHDC1 PRDM1 CECR2 CSMD2 KAT6B ALK ERBB4 MC1R INSRR SLC17A3 WSCD1 RAD21 ATM USH2A MDN1 APC RXRG GP6 CHD8 RICTOR HYDIN TYRO3 PIK3CG KMT2A ELOVL2 ATP1A2 ATP10A TNFRSF14 EZH2 PLEKHG4B UMODL1 CDK12 FCGR3B ELOA2 SOSTDC1 CCDC185 NIPAL2 PTCH1 ADGRG4 DAXX GRIN2A NBPF1 P4HA2 TEX261 ASTN1 DGKI GCN1 AGBL1 ACVR2A SIGLEC1 LDLRAD3 ZNF595 COL7A1 BCORL1 ABL2 TGIF1 BCL2L14 EPHA4 EML1 AMOTL1 RHPN2 HK3 HOXD12 TUBA1A POT1 GNB4 MTF1 RLN3 PPP1R36 ECE2 ARMC8 ZNF71 KRT3 INHBA HIF1A FOXP3 DNAAF9 KIF1A OR10H3 FSTL5 ADAMTS18 FLNC GRIN2D FRMPD4 CREBBP SLITRK2 LRP1B HSD3B2 PDAP1 GSK3B ZNF852 PLPP3 FMO1 BTAF1 RNF175 ANKRD11 SMO LTBR KLF7 KLHL6 IMMT TUBA3C HDAC4 PREX2 DGCR2 TEK HARS1 NOTCH1 PCLO MYL1 SRD5A2 UPP1

Column: mmc3.xlsx-Table_S5-Unnamed_1
Genes (15): NRAS CTNNB1 AKT1 POLE PPP2R1A RNF43 ERBB3 HRAS APC BRAF TP53 PIK3CA SMAD4 KRAS FBXW7
